Paper: PMC12400062
Source: Rummagene, which extracts columns of genes from supplementary tables. Genes are given as human symbols even where the study used another organism, and not in the table's order.

Column: CAS-116-2607-s007.xlsx-Supplement_table_2-Unnamed_7
Genes (245): ABCA2 ABCC8 ABCF1 ACAD10 ACBD6 ACP1 ADAM22 ADARB2 ADGRE1 ADGRG1 ADGRV1 AFG2A AGL AKAP9 ALMS1 ANKRD27 ANKRD52 ANO2 APOA2 APOBEC3G APOLD1 AQP5 ARMC1 ARRB1 BAIAP2L1 BTAF1 BTBD17 C1orf159 C2CD5 CAMKK2 CAPN13 CCDC183 CCDC33 CD37 CDC25B CDC37 CELSR3 CEMIP2 CEP70 CHD1 CIMIP1 CIP2A COL25A1 COL4A2 COL5A2 COPS2 CP CTDSPL CUX2 CYLC1 CYP46A1 DCHS2 DGKD DNAJC13 DOCK1 DPF2 DPYSL2 DSN1 DUSP22 DUSP6 DYM EARS2 EIF4E1B ENOX1 EPHA1 EPHA10 EPS15L1 ERBIN ERGIC1 EZH2 FAAH FAM193A FBXL13 FMN1 FMR1 FOCAD FPGS FRMPD4 FSIP2 FYB2 GABRA2 GATC GDAP1L1 GLB1L2 GLT1D1 GOLGB1 GREB1 GRID2 GRIK4 HECTD4 HECW2 HEXA HMCN1 HPGD HS3ST2 HTATIP2 IFT38 IL10RB INPP5A INPPL1 INTS11 ITPR1 JAK2 KAT2A KLHL12 KMT2D KRT39 LAMA1 LAMA2 LAMB2 LEF1 LGSN LRP1B LRRC41 LTV1 MAP1B MAP4K4 MAPK6 MBD3 MC2R MIS18BP1 MMP20 MOSMO MOV10 MTNR1A MUC4 MYBPC3 MYRF NDNF NEK9 NELL2 NFE2L1 NPAS3 NPY2R NRCAM NRG1 NTF3 NTM OAS2 OBI1 OPRM1 OR2B2 OR4K2 OR6C74 OTOGL P2RX2 PAPLN PARD3 PARP14 PBRM1 PCGF2 PCID2 PCNX2 PDE6B PDLIM7 PER3 PHC3 PHIP PKD1L1 PLEKHG5 PLK1 PLXNA2 PODXL2 PPP1R10 PRDM10 PRKAR2B PRPS2 PSMA4 PTEN PTGER4 PTPRK QTMAN RAB3B RANBP10 RAPGEF4 RARS2 RB1 RCBTB2 RECQL RELB RGL1 RGMA RIGI RILPL1 RIN2 ROBO1 RPS6KA5 RUNDC3A RYR1 RYR2 RYR3 SECTM1 SEZ6L SLC17A5 SLC36A1 SLC38A7 SLC44A5 SLC6A13 SLITRK3 SMG7 SPTA1 ST18 ST7 ST8SIA2 STXBP5 SUCLG2 SV2B SYBU SYN3 SYNPO2 SZT2 TAMALIN TAMM41 TAPBPL TARBP1 TBC1D20 TBL1X TBX18 TCF3 TIAM2 TLK1 TMEM184B TNRC6A TP53 TP63 TSEN2 TSPEAR TTC12 TTC21B TTC22 TTLL5 TUT4 UACA UNC13A VPS8 WASL WDR59 WIPF1 YY1AP1 ZC2HC1C ZC3H3 ZCCHC17 ZNF492 ZNF683 ZSCAN32
